Paper: PMC12718966
Gene lists read by software from the paper's tables and supplementary files (Rummagene). Names were converted to human gene symbols, whatever the organism studied; row order is not kept.

Column: ca9-88-211.nxml-Table_2-Gene_symbol
Genes (57): ADCY9, CCT6B, PCMT1, MAFB, SGPP2, MTSS1, KLHDC7A, ZNF311, XKR9, EFCAB6, HMCN1, INSL6, DNAJC5G, PCM1, TBC1D22A, NPC1L1, TAFA5, GPC6, IRX4, CCDC54, KCNS3, SPDYE18, ADCY5, ATXN1, APBA2, GABRB3, GLI3, DNAH11, FHDC1, COL6A5, ZFHX3, KCTD1, LAPTM4B, SERPINA6, GKN2, LINGO2, MACO1, BMP4, TOX3, TFCP2, GPX6, HIBCH, BASP1, SH3BP4, AGER, OSBPL8, CA10, GLUL, TRAM1L1, CD83, IRF2BP2, PSMD7, COL5A1, PIK3CG, SRFBP1, DNAH10, ADAM9

Column: ca9-88-211.nxml-Table_3-Gene_symbol
Genes (13): R3HCC1, BRINP3, SERPINA6, PTPRT, MAGI2, FAM43A, ADCY9, TMEM132C, CDK12, FGF9, MACROD2, EFCAB6, KCNJ1
